Paper: PMC6527552
Source: Rummagene, which extracts columns of genes from supplementary tables. Genes are given as human symbols even where the study used another organism, and not in the table's order.

Column: 41467_2019_10216_MOESM12_ESM.xlsx-Supplementary_Data_9-Supplementary_Data_9_Perturbation_effect_prioritizing_result_for_K562_with_the_perturbation_of_83_UPR_genes_GSM2406681
Caption: Supplementary Data 9
Genes (76): HSPA5 UFL1 SEC61G IARS2 SRP72 OST4 AMIGO3 DDOST PRELID3B CAD EIF2S1 SLC39A7 GMPPB GBF1 HARS1 HSPA9 P4HB SRPRB IDH3A SPCS2 MTHFD1 TIMM23 SRPRA SOCS1 NEDD8 SRP68 EIF2B2 KCTD16 PSMD4 TTI2 CHERP TELO2 YIPF5 AARS1 XRN1 TIMM44 TTI1 STT3A SAMM50 TMED2 MRGBP PTDSS1 SEC61B PDIA6 SEC61A1 CARS1 MANF DHDDS TMEM167A COPB1 DAD1 SCYL1 FARSB CCND3 SPCS3 EIF2B4 DDRGK1 ASCC3 SEC63 FECH UFM1 SYVN1 GNPNAT1 COPZ1 ATP5F1B SLC35B1 HYOU1 DARS1 ARHGAP22 TMED10 DNAJC19 SEL1L TARS1 PPWD1 EIF2B3 HSD17B12

Column: 41467_2019_10216_MOESM18_ESM.xlsx-Supplementary_Data_15-Unnamed_3
Caption: filtered cells by filtering low efficiency sgRNA is shown in Fig. 4b (Supplementary Data **15**)  Supplementary Data 15
Genes (162): EGR2 SYVN1 CDKN1B TELO2 BRCA2 PTPN6 KMT2D SNAI1 CTCF AURKA COPZ1 FOS NFKB1 YIPF5 HARS1 TIMM44 EGR1 CENPE DDIT3 CAD TMEM167A STK11 SRPRA PTGER2 SLC35B1 IARS2 DDOST ELK1 DARS1 PSMD4 NFKB2 KCTD16 ZNF326 GNPNAT1 SAMM50 MANF FARSB NF1 BID SOCS1 AURKB DAD1 PTEN GABPA TIMM23 LCK STT3A ARID1B SRP72 EIF2B3 IRF1 OST4 REL EGR3 SEC61B XRN1 DHDDS ZAP70 RAD51 CCND3 HSPA9 DDRGK1 EGR4 HSD17B12 SCYL1 IDH3A DNAJC19 EIF2AK3 TMED10 SETD2 ARHGAP22 PDIA6 SPCS3 OGG1 RACGAP1 BHLHE40 UFL1 JUND PRELID3B CABP7 DERL2 NFATC1 PTDSS1 ATF6 ERN1 CASP8 SEC61G EIF2S1 P4HB MRGBP SEC63 BAP1 ELF1 PPWD1 NR4A1 GATA3 TOR1AIP1 GMPPB SEC61A1 DOK2 RUNX1 ECT2 AMIGO3 CHERP ATM PTPN22 CDH1 TARS1 AARS1 COPB1 CARS1 APC KMT2C HSPA5 MTHFD1 SPI1 FECH EIF2B4 AURKC E2F4 ASCC3 NEDD8 RUNX2 HYOU1 NFATC2 ATP5F1B YY1 PTPN11 SLC39A7 LAT SEL1L RELB CIT TTI2 EIF2B2 GBF1 CEP55 EP300 BACH2 SRPRB NR2C2 NFAT5 JUNB ARID1A ARHGEF17 JUN RB1 NCOR1 NFATC3 BRCA1 CREB1 TMED2 UFM1 SRP68 MLH1 TTI1 SPCS2 PTPRD CHEK1 ETS1 TP53 RELA

Column: 41467_2019_10216_MOESM16_ESM.xlsx-Supplementary_Data_13-Supplementary_Data_13_Perturbation_effect_prioritizing_result_for_doxorubicin_treated_MCF10A_GSM2911346
Caption: Supplementary Data 13
Genes (26): CTCF NCOR1 SETD2 CDKN1B CHEK1 BRCA2 RUNX1 KMT2C BRCA1 CASP8 RAD51 TP53 PTPN22 ATM RB1 KMT2D NF1 BAP1 BID STK11 ARID1A GATA3 ARID1B PTEN MLH1 APC

Column: 41467_2019_10216_MOESM9_ESM.xlsx-Supplementary_Data_6-Supplementary_Data_6_Perturbation_effect_prioritizing_result_for_K562_with_perturbation_of_cell_cycle_regulators_GSM2396861
Caption: Supplementary Data 6
Genes (13): ARHGEF17 TOR1AIP1 CENPE CABP7 CEP55 OGG1 RACGAP1 AURKB ECT2 AURKA AURKC PTGER2 CIT

Column: 41467_2019_10216_MOESM14_ESM.xlsx-Supplementary_Data_11-Supplementary_Data_11_Perturbation_effect_prioritizing_result_for_anti_CD3_CD28_stimulated_Jurkat_cells_GSM2439080_GSM2439085
Caption: Supplementary Data 11
Genes (24): ZAP70 DOK2 FOS RELB LCK LAT JUN EGR4 EGR1 NR4A1 NFATC3 RELA JUNB PTPN11 NFKB2 EGR2 NFATC1 NFAT5 RUNX2 NFKB1 REL BACH2 PTPN6 EGR3

Column: 41467_2019_10216_MOESM19_ESM.xlsx-Supplementary_Data_16-Unnamed_3
Caption: which is denoted as the zero_rate of these genes (Fig. 4c and Supplementary Data **16**)  Supplementary Data 16
Genes (167): COPB1 GATA3 SOCS1 HSPA5 BAP1 NFKB1 RB1 SAMM50 NEDD8 SEC61G RACGAP1 DDOST EGR3 RELB ZNF326 PRELID3B CIT JUND EP300 AURKC ECT2 CTCF HSPA9 NFAT5 NFKB2 SPCS3 FOS IARS2 TMEM167A ETS1 FECH ELK1 EIF2B3 DOK2 IRF1 BRCA2 SNAI1 SEC61B OST4 TIMM44 CCND3 SRP72 DDIT3 NR2C2 HSD17B12 SLC35B1 E2F4 MLH1 CASP8 COPZ1 CENPE CEP55 GABPA BID XRN1 DDRGK1 HYOU1 GBF1 PSMD4 TMED2 PTEN SRP68 MANF MVD RUNX1 STT3A SPCS2 EGR2 CDKN2A ATP5F1B GNPNAT1 HARS1 PPWD1 RELA BRCA1 UFL1 MTHFD1 PDIA6 KMT2D GMPPB CREB1 PTDSS1 SCYL1 SEC63 CDH1 BACH2 LAT AURKB IER3IP1 SRPRA OGG1 NCOR1 EIF2AK3 P4HB TTI2 TIMM23 EGR1 YY1 DHDDS TMED10 CARS1 ELF1 FARSB DERL2 PTPRD SYVN1 AMIGO3 ATM CHEK1 EIF2B4 ASCC3 AARS1 CAD PTPN22 EGR4 RUNX2 ARHGEF17 UFM1 TP53 APC CHERP TELO2 STK11 KCTD16 SEL1L EIF2B2 DARS1 NFATC2 TUBB SRPRB NR4A1 DNAJC19 TOR1AIP1 IDH3A NFATC1 JUN ERN1 SETD2 ARID1B ZAP70 TTI1 CABP7 EIF2S1 DHODH DAD1 SLC39A7 LCK PTPN6 KMT2C YIPF5 ARHGAP22 RAD51 NF1 SPI1 BHLHE40 ARID1A PTPN11 JUNB SEC61A1 PTGER2 AURKA REL ATF6 MRGBP NFATC3 CDKN1B TARS1

Column: 41467_2019_10216_MOESM17_ESM.xlsx-Supplementary_Data_14-Supplementary_Data_14_Perturbation_effect_prioritizing_result_for_untreated_MCF10A_cells_GSM2911347
Caption: aspects of analysis. We started our study by applying MUSIC to all publicly available **14**  Supplementary Data 14
Genes (27): BAP1 CDH1 CTCF GATA3 PTEN SETD2 PTPN22 RB1 PTPRD NF1 KMT2C TP53 ARID1A CASP8 MLH1 CHEK1 RUNX1 RAD51 KMT2D ATM BRCA2 BID STK11 NCOR1 BRCA1 CDKN1B ARID1B
